Paper: PMC6452723
Source: Rummagene, which extracts columns of genes from supplementary tables. Genes are given as human symbols even where the study used another organism, and not in the table's order.

Column: pnas.1817334116.sd01.xlsx-2_All_m5C_candidate_sites-Gene
Genes (506): AAAS ABCA7 ACOT8 ADAM15 ADAMTSL4 ADIPOR1 AFG3L2 AGRN AHNAK AHNAK2 AJM1 AKT2 ALDH3B1 ALG1 ALYREF AMOTL2 ANKRD10 ANKRD11 ANXA6 AP1M2 APEH APLP2 APRT ARHGAP1 ARL2BP ASB1 ATAD3A ATAD3B ATG16L2 ATG3 ATN1 ATP13A1 ATP2A2 ATXN10 B4GALNT4 BAK1 BASP1 BCL9L BMP2 BOLA3 BTBD2 C1orf159 CASKIN2 CAVIN3 CBX2 CCDC124 CCNF CCNL1 CCT3 CD2BP2 CDC42BPB CDC42EP4 CDC50A CDK10 CDK16 CELSR2 CENPB CENPV CEP170B CES2 CHCHD10 CHD3 CHEK2 CHST12 CHST3 CHTF8 CIAO3 CIB1 CINP CLCC1 CLSTN3 CNP CNTROB COL4A2 COL4A5 COL5A1 COL7A1 COLGALT1 COMMD4 CORO1B CORO1C COTL1 CREBZF CRIP2 CRY1 CSNK1A1 CSNK1G2 CTAG2 CTSB CTSD CTU1 CYFIP1 DAZAP1 DBN1 DCTN1 DDR1 DDX11 DDX17 DESI1 DGCR6L DGUOK DHX16 DNAJA3 DNAJB11 DNAJC21 DNM2 DOHH DPP7 DSCC1 DTYMK DUS1L DUS3L DUSP1 DUSP2 DVL1 DVL2 E2F1 ECEL1 EEF1D EEF2 EFTUD2 EHMT2 EIF3B ELAC2 ELP5 EMC4 EMC8 EMG1 ENDOG EPHB4 EPN2 EPPK1 ERF ESRP2 ETF1 EXOSC5 EZR F11R FAM219B FAM3A FANCA FARSA FASTK FEZ2 FGFR4 FIBP FKBP10 FLOT1 FOSL2 FOXC2 FOXK2 FOXRED2 FUOM FUS G3BP2 GALNT2 GAPDH GBE1 GC GCDH GIGYF1 GIPC1 GLMP GLYR1 GNA11 GNAI1 GNAS GNPAT GNPTG GNS GORASP2 GPAA1 GTF2I GTPBP1 H1-10 H2AC11 H2AC16 H2AC4 H2AX H3-3B HCFC1 HDAC7 HDGF HDLBP HERPUD1 HES4 HEXB HEXIM1 HFE HGH1 HLA-C HMBS HMG20B HMGA1 HMGXB3 HNRNPM HNRNPU HNRNPUL1 HOXC9 HPDL HSF1 HSPG2 HTATIP2 HUWE1 ID3 IDH3B IER5L IGSF8 IL27RA IL6ST INF2 INPPL1 INTS1 INTS11 IPO5 IPO8 IQGAP3 IRAK1 IRS2 ISOC2 ITGA3 JRK KCTD15 KHSRP KIF18B KIF26A KIFC3 KLF13 KMT2B KMT2D L1CAM LAMA5 LAPTM4B LARP4B LEMD2 LENG8 LETM1 LGALS3 LGMN LMF2 LMTK1 LONP1 LPCAT1 LPCAT3 LRP8 LRSAM1 LSM1 LY6K MAN2C1 MAP1S MAP2K7 MAP3K6 MARCHF1 MARCHF2 MAST2 MAVS MBOAT7 MCAM MCL1 MCRIP2 MED25 MEPCE METRN MGAT5B MID1 MID1IP1 MIGA2 MINK1 MISP MMP15 MMS19 MPDU1 MPRIP MRPL34 MRPL37 MRPS21 MTA1 MTCH2 MTFMT MTG1 MUC1 MUTYH MYBBP1A MYH9 NAV2 NBEAL2 NCDN NCLN NDOR1 NDUFAF8 NDUFB7 NDUFS3 NECTIN2 NEK7 NIBAN2 NMT1 NOC2L NPDC1 NPM3 NPR1 NR1H2 NR2F6 NSUN2 NT5DC2 NUCLEOLIN NUP133 NUTF2 OAZ1 OBSCN OGDH OGFR OPLAH P2RY6 PA2G4 PABPC4 PAGR1 PC PCED1A PCNT PDAP1 PDE2A PDXK PEF1 PET100 PGP PHB2 PHF14 PHRF1 PIEZO1 PIGT PIK3R4 PIP4K2B PITX1 PKMYT1 PKN1 PKP3 PLCD3 PLD3 PLEC PLOD3 PLXNA1 PLXNB2 PNPLA6 POLR2E POLR3K POR PPP1R12C PPP1R14B PPP2R3B PPP5C PRDX4 PRKAR1B PRMT7 PRRC2A PRRC2B PRSS56 PSMD3 PSME3 PSRC1 PTEN PTMA PTPRF PTPRS PTTG1IP PWP2 RACK1 RAD1 RAD23A RANBP3 RBM38 RCC1L RCC2 RCN1 RHBDD3 RHOV RNASEH2A RNF207 RNF44 RNPEP RNPS1 ROCK2 RPL22 RPS17 RPS2 RPS29 RPS3 RPS6KB2 RPSA RPSA2 RTL8C RXRB SACK1A SACK1H SAE1 SAFB SAMD11 SAPCD2 SCAND1 SCAP SCARA3 SCMH1 SCO1 SCRIB SDF4 SELENOT SELENOW SEMA3B SEMA3F SEPTIN9 SERBP1 SERP1 SERPINB6 SETD1B SFPQ SH3GL1 SH3PXD2A SHC1 SHFL SHMT2 SIK1 SIRT7 SLC16A3 SLC26A6 SLC33A2 SLC35C1 SLC4A2 SMARCA4 SMG7 SMIM7 SPATA20 SPG7 SRRT SRSF11 SRSF5 STAT3 STIM1 SYDE1 SYMPK SYNM TADA3 TAF10 TAP1 TAP2 TCF25 TCIRG1 TCOF1 TEKTIP1 TELO2 TEX2 TGOLN2 THEM4 TIMP3 TKFC TMEM183A TMEM259 TMEM9B TMUB1 TRAF4 TRIM27 TRIM28 TRIM29 TRIM65 TRIO TRIP13 TSC22D4 TSR3 TTLL12 TUBGCP6 TYK2 TYSND1 UBALD2 UBE2J2 UBE2L3 UBE2S UBL7 UNC119 UPF1 UQCRFS1 URM1 USP1 USP22 VARS1 VASP VCL VEGFA VPS51 VPS52 WBP2 WDR13 WDR45 WDR90 WEE1 WNK1 XPO6 XRCC3 YIF1A YY1 ZBTB7B ZC3HAV1 ZDHHC7 ZMIZ1 ZMIZ2 ZNF264 ZNF598 ZNF672 ZNF692

Column: pnas.1817334116.sd04.xlsx-Individual_sites_reported-Gene
Genes (164): ACSF3 ADAM10 ADD1 ANAPC5 APH1A APLP2 ARFIP2 ARHGAP5 ARNT ATN1 ATXN2L BAZ1B BCAS2 BCL3 BHLHE40 BRD3 C1QL1 CARM1 CAV2 CAVIN1 CBX4 CCDC124 CDC73 CDKN2A CHKA CHMP2B CHTOP CNOT1 CNOT11 CNP COL5A1 CTSD CTXN1 DAP DENND5A DENND5B DPP8 DUT EIF4G2 EIF4H EIF5A ENTPD6 ERF ERP29 ESS2 ETS1 EVI5L FAM20B FBXO25 FGF2 FKBP9 FOXL2 FTH1 FZR1 GATAD2B GDA GDI1 GFPT1 GIGYF1 GIT1 GNA12 GPATCH8 GPHN GRWD1 GTF2F2 H2AZ2 H2BC12 HCCS HNRNPA3 HS2ST1 IRS2 ITSN1 JUNB KDELR1 LMBR1 LMTK2 MAML1 MAP3K3 MARCKSL1 MCL1 MED4 METAP2 MLLT1 MOGS MPZL1 MRPS26 MRPS30 MYO10 NAA50 NAB1 NFIC NHSL3 NOTCH2 NR2F1 NRGN OBSL1 OGA OXSR1 PCBP1 PER1 PIM3 POLR2E POLR2J POM121 PPP1R14B PRKACB PRKAR2A PRMT1 PRUNE1 PSMC3IP PSMG2 PTMS PUS1 QKI RAB7A RAP1B RBM42 RHOV RNF8 RPL18 RPS20 RPS28 RTN4 S100A11 SBNO2 SCAF8 SETD5 SETD7 SF3A2 SIK1 SIPA1 SIX2 SLC6A9 SLC7A5 SNF8 SPG21 SRRM2 STK4 STRAP TAF1D TAOK2 TFAP2A TGFB1 TIMP2 TOB1 TOMM40 TSPYL2 UBALD1 UBAP1 UGP2 UPF1 UQCRH USP32 USP36 VAC14 VAPB WASF2 WIPF1 WRNIP1 YIF1A ZFP36L2 ZNF579 ZNF787 ZNG1E

Column: pnas.1817334116.sd04.xlsx-All_As_in_the_overlapping_peaks-Gene
Genes (169): ACBD6 ACTN1 AFF4 ALDOA AMZ2 ANP32B AP2M1 ASXL1 ATP2A2 ATP5F1D ATP5MC3 BCL7C BMAL2 BTF3 CAB39 CARM1 CARS2 CBFB CCDC12 CCDC85B CCNE1 CDIPT CDT1 CGGBP1 CKAP4 CLSTN1 CPSF4 CSE1L CUL3 CYCS DBNL DDX42 DIAPH1 DSP ECI1 EIF1 EIF3J EIF4E EIF5A ELAVL1 ENAH EPHB4 EPN1 EWSR1 FAM32A FAM50A FEZ2 FTH1 FUCA2 GGNBP2 GINM1 GNAS GNB1 GNB2 GRAMD1A GRK2 GSK3A GTPBP1 H2AZ2 HEBP1 HMGB3 HMGN2 HNRNPL IDUA IP6K2 JAG2 JMJD8 KIAA2013 KIF2A KLC1 KPNB1 LYN MACROH2A1 MAP1LC3B MAP2K2 MAP7D1 MAPRE1 MARVELD1 MAZ MBD3 ME1 MGAT4B MORF4L1 MRPS26 MTA1 MTHFD1L MYH9 MZT2A NFATC2IP NMT1 NOMO1 NOMO3 NPEPPS NRARP NSMF NUPR1 OGA OGFR OSBP OTUD1 PAPOLA PCBP1 PDCD4 PHF19 PIAS2 PITPNA PLCD3 POLD2 PPIF PPP1CC PPP1R12C PPP1R7 PPP2CB PPP2R2A PRC1 PREP PRKD2 PRMT1 PTMS PTOV1 PTP4A1 PTP4A2 PTPRF QRICH1 RAB11FIP3 RAI1 RANBP1 RANBP9 RAP2A RB1 RBPMS2 RCOR1 RNPS1 RRAS2 S100A10 SERP1 SETD5 SFSWAP SLC6A8 SND1 SOX12 SOX4 SPEN SPTBN1 SRSF1 SRSF3 SRSF7 SSBP3 SUPT16H SYPL2 TALDO1 THRA TIMP2 TMEM214 TMEM259 TRIOBP TXNDC5 TYMS UBB UBE2B USP22 VEGFB VKORC1L1 WEE1 YBX1 YBX3 YME1L1 ZFAND3 ZFP36L2

Column: pnas.1817334116.sd05.xlsx-mRNA-Gene
Genes (270): ACAD10 ACADVL ACTR1B ADAM15 ADAR AGRN ALG8 AMOTL2 ANKH ANKRD11 AP2M1 APP ARGLU1 ARL2BP ATP5F1B ATP5PB ATP6AP2 AZIN1 B4GALT1 BAD BCAP31 BLTP2 BRD8 BUB1 CALM3 CAPNS1 CAPZA1 CAPZB CBS CCDC22 CCNI CD109 CD59 CDC37 CDC45 CDC6 CELSR2 CERS2 CHCHD1 CHD3 CKAP5 CLPTM1L CLTC CLUH CNDP2 COL12A1 CORO1C COX14 CPA4 CPS1 CRKL CSAD CTBP1 CTNNA1 CTSA CTSL CTSZ CYFIP1 DAZAP1 DCTN3 DDX17 DDX3X DDX42 DHCR24 DHX9 DIAPH1 DNAAF5 DNAJC11 DYNC2I2 EIF3B EIF3C EIF3CL EIF3D EIF3I EIF4A3 EIF5 ENO1 ERAL1 ERGIC3 ERP29 ESRRA FAM156A FAM168B FAM32A FBLN1 FBXL16 FBXW2 FKBP8 FLNA GALNT2 GATD3 GGCT GNA13 GNPTG GOLM1 GPI GTF3C2 GTF3C5 H1-10 HDGF HDLBP HNRNPA2B1 HNRNPL HPD HSP90AA1 HSPA5 HSPB8 HUWE1 HYOU1 IARS2 IGF2R IGSF8 ILRUN INPP5K INTS1 IQGAP1 ITGB1 KARS1 KLHDC3 KLHL5 KPNA2 KRT8 LAMA5 LAMP1 LAMTOR2 LAPTM4B LARS1 LAS1L LDHA LMAN2 LMNA LMO7 LRPAP1 LSM12 MACROH2A1 MCM7 MDH1 MDH2 MED10 MPP3 MRPL19 MRPL24 MRPL4 MRPS23 MT-ND4 MVD MYO1C MYOF NCAPD2 NCOR2 NCS1 NDUFAF8 NDUFB2 NDUFV1 NIBAN2 NOLC1 NOMO1 NOMO2 NOMO3 NPM1 NRDC NTMT1 NUP210 NUP85 P4HB PARP4 PCCB PDAP1 PDCD6 PDIA6 PEBP1 PFKP PGD PGM1 PKM PLD3 PLEC PLOD3 PODXL2 POLE4 POLR2B POLR2E POR PPP1R13L PRDX6 PRMT2 PRSS23 PSAP PSMB2 PSMG1 PTPRS PTTG1 PUF60 RAB8A RAD21 RNASEH2A RPL19 RPL27A RPL3 RPL4 RPL6 RPL8 RPLP0 RPN2 RPS27 RPS3 RPS9 RRM1 S100A4 S100A6 SELENOF SEMA3B SF3B2 SF3B3 SFMBT2 SH3BP5 SIGMAR1 SKIC8 SLC25A1 SLC25A3 SLC25A39 SLC27A2 SLC29A1 SLC2A1 SLC2A4RG SLC3A2 SLC43A3 SLC50A1 SMC2 SND1 SNRNP200 SNRNP70 SOD1 SPIRE2 SPR SRRM2 STRAP TCOF1 TEAD1 TGOLN2 TINAGL1 TMBIM6 TMED9 TMEM14B TMEM59 TMOD3 TOMM20 TOMM7 TPRA1 TRAPPC10 TRIM33 TRIM8 TSEN54 TSPO TTLL12 TWF1 TXN U2AF2 UBA1 UBAP2L UBE2G2 UBE2Z UBQLN4 USP20 VCL VIM WDR43 WWC2 YY1 ZNF664

Column: pnas.1817334116.sd09.xlsx-mRNAs-Annotation
Genes (18): ACADVL AP2M1 ATP5F1B CAPNS1 COX14 ENO1 ERGIC3 HSP90AA1 IFI30 LAMTOR2 MACROH2A1 MDH1 NOLC1 NPM1 PLD3 RPLP0 RPS3 SLC43A3

Column: pnas.1817334116.sd09.xlsx-mRNAs-All_annotations
Genes (17): ACADVL AP2M1 ATP5F1B CAPNS1 COX14 ENO1 ERGIC3 HSP90AA1 LAMTOR2 MACROH2A1 MDH1 NOLC1 NPM1 PLD3 RPLP0 RPS3 SLC43A3

Column: pnas.1817334116.sd08.xlsx-Candidate_site_Validation_table-Gene
Genes (54): ACTN4 AHSA1 AP2M1 APP ATP5F1E BCAP31 CDC6 COL4A2 COX14 CTSA DCTN3 DKC1 ERGIC3 ERP29 FAM168B GALNT2 GTF3C2 HEXA HSPD1 IDI1 LAPTM4A M6PR MACROH2A1 MDH1 MSN NIBAN2 NOMO1 NUP210 OCIAD1 PARP4 PFKP PLEC PSAP PSMB2 RAD21 ROBO1 RPL19 RPL37A RPN2 SERPINE2 SGSM2 SH2B1 SLC29A1 SLC2A1 SNRNP200 SOD1 SRSF1 TMEM59 TOMM7 TPRA1 TRIM8 TRIP6 UBA1 YY1

Column: pnas.1817334116.sd07.xlsx-CMC-based_reported_sites-Annotation
Genes (1515): AAAS AASDHPPT ABCB6 ABCB7 ABCC5 ABCD3 ABHD12 ABHD17A ABHD17B ABHD17C ABHD3 ABHD8 ABI2 ACADVL ACAP3 ACLY ACOT8 ACOT9 ACP1 ACP6 ACSL3 ACTMAP ACTN4 ACTR5 ACVR2B ACYP2 ADAM17 ADAM9 ADGRA3 ADGRL2 ADK ADRM1 ADSL AFF4 AGA AGBL5 AGPAT1 AGPAT3 AGPAT5 AGRN AHCY AHI1 AHSA1 AIMP1 AK2 AKAP1 AKAP8L AKR1B1 AKT1 AKT1S1 AKT2 AKT3 ALDH18A1 ALDH1A2 ALDH3A2 ALDH6A1 ALDH7A1 ALG5 ALG9 ALKBH7 ALPP ALX4 ALYREF AMD1 AMFR AMOTL1 AMZ2 ANAPC11 ANAPC13 ANAPC15 ANAPC4 ANAPC7 ANGEL1 ANGEL2 ANKFY1 ANKRD10 ANKRD40 ANKRD9 ANKS6 ANP32E ANXA11 AOPEP AP1B1 AP1M1 AP2A2 AP2B1 AP2S1 AP3B1 AP3M1 AP3M2 APLP2 APMAP APOE APP APPL2 APRT AQR ARHGAP21 ARHGDIA ARIH1 ARL1 ARL5A ARL6IP1 ARL6IP4 ARL6IP5 ARMC1 ARNT ARPC1A ARPC4-TTLL3 ARPIN ARPP19 ARRB2 ARRDC1 ATAD3A ATAD3B ATAT1 ATF4 ATF6 ATG2B ATIC ATL2 ATN1 ATP13A1 ATP13A3 ATP1A1 ATP1B3 ATP23 ATP5F1A ATP5F1C ATP5F1E ATP5MG ATP5MJ ATP6AP1 ATP6V0E1 ATP6V1A ATP6V1C1 ATPAF1 ATXN2L AURKA AZIN1 B2M B3GAT3 B4GALT1 B4GALT3 BACE2 BACH2 BAD BAG2 BAG6 BAX BBS4 BCAP31 BCAS3 BCAT1 BCKDHB BIRC2 BIRC6 BLMH BLOC1S4 BLOC1S6 BLTP1 BNIP2 BORCS5 BORCS7 BPHL BPNT2 BRCC3 BRWD1 BSG BTBD2 BTBD3 BUB1 BZW2 C1QL1 C1R C1orf115 C1orf54 C22orf39 C2orf68 C9orf85 CA11 CAD CALM1 CALM2 CALR CALU CAMK1 CAMKMT CAMKV CAP1 CAP2 CAPN1 CAPN10 CAPZA1 CARM1 CBX5 CBX6 CBY1 CCDC18 CCDC86 CCDC88A CCDC90B CCNB2 CCNL2 CCNT2 CCT7 CCZ1B CD2AP CD302 CD47 CD9 CDC20 CDC27 CDC42 CDC42BPA CDC45 CDC5L CDC6 CDCA4 CDK2 CDK2AP1 CENPI CENPM CEP170 CEP170B CEP78 CERCAM CERS2 CES3 CETN3 CFAP68 CFL1 CFL2 CHD4 CHML CHMP3 CHPT1 CHRNA7 CIB2 CIC CIT CKAP2 CKAP2L CKB CLEC2D CLIC4 CLN6 CLPTM1 CLSTN3 CLTC CLUH CMBL CMC2 CMTM6 CNBP CNIH1 CNOT1 CNOT12 CNOT2 COA7 COBL COG5 COL18A1 COL3A1 COL4A2 COMMD4 COMMD9 COPA COPB1 COPRS COPS2 COPS7A COQ5 COQ6 COQ8A COX11 COX14 COX6A1 COX7A2L CPS1 CPSF1 CPSF2 CRAT CRLF1 CRTAP CRTC3 CRY1 CS CSDE1 CSE1L CSTB CSTF1 CSTPP1 CTC1 CTDSPL2 CTNNAL1 CTR9 CTSA CTSD CTSH CUL3 CUL4B CWC22 CYB5B CYC1 CYFIP1 CYP20A1 CYRIB CYTH1 DAAM1 DAB2IP DAPK3 DARS1 DAZAP1 DBF4B DBNDD2 DBNL DBT DCAF7 DCAF8 DCTD DCTN1 DCTN2 DCTN3 DDHD2 DDX20 DDX42 DDX6 DEK DELE1 DEPDC1 DFFA DHCR24 DHCR7 DHFR DHRS4 DHRS4L2 DHX15 DHX16 DHX30 DHX36 DHX9 DIAPH1 DIS3 DKC1 DLAT DLG5 DLL3 DMAC2 DNAAF5 DNAJB12 DNAJC13 DNAJC17 DNAJC7 DNASE2 DNM1L DPH5 DPP8 DPY19L4 DRG2 DST DSTN DTD1 DUSP22 DUT DYNC1LI2 DYNC2H1 DYNC2I2 DYNLL1 DYNLRB1 DZIP3 EBF1 EBF4 EBPL ECEL1 ECT2 EEF1A1 EEF1D EEF2K EFCAB14 EFEMP1 EFNA1 EFNA2 EFNB3 EGFLAM EGR1 EIF2AK1 EIF2AK4 EIF2B1 EIF2S3 EIF3A EIF3B EIF3C EIF3E EIF3H EIF3L EIF4E2 EIF4EBP2 EIF4G3 EIF5AL1 ELMOD2 ELOVL5 ELP2 EMP2 ENAH ENSA ENTPD6 EPHX1 EPS15 ERBB2 ERBIN ERCC2 ERGIC3 ERH ERP29 ESPL1 ESS2 ESYT1 EWSR1 EXOSC9 EXT1 EXT2 EXTL2 F2R FAAP100 FADD FAM114A2 FAM117B FAM120A FAM168B FAM171A1 FAM204A FAM20B FAM241A FAM89A FAM91A1 FAN1 FANCA FANCC FARS2 FASN FBLN1 FBXO10 FBXO5 FERRY3 FEZ2 FGL1 FH FHL1 FIBP FIS1 FKBP10 FKBP1A FKBP1B FKBP4 FKTN FLAD1 FLOT2 FN1 FNIP1 FOCAD FOXA1 FOXJ2 FOXRED1 FRYL FSCN1 FSD1 FUBP1 FUNDC2 FURIN FXR1 FYTTD1 GAA GAK GALNT16 GALNT2 GANC GATB GATD3 GBA1 GBA2 GBF1 GCFC2 GCHFR GET3 GET4 GGA2 GHITM GIN1 GIPC1 GK GLB1 GLB1L2 GLG1 GLOD4 GLRX3 GLUD1 GMNN GMPPA GMPS GNG12 GNG4 GNL1 GNL3 GNL3L GNS GOLGA7 GOLPH3 GOLT1B GORASP2 GPBP1L1 GPC3 GPI GPN3 GPR107 GPR155 GPR160 GPSM2 GRAMD2A GRB2 GRN GRWD1 GSTA4 GSTK1 GSTM3 GSTO2 GSTP1 GTF3C2 GTF3C3 GTPBP1 GTPBP10 GTPBP2 GUCD1 GXYLT1 GYG1 H2AZ2 H2BC15 H4C3 HACD3 HADH HAUS6 HAVCR2 HBS1L HDAC5 HDAC6 HDDC2 HECTD3 HERC3 HES6 HEXA HEXB HEY1 HIF1AN HIRA HLA-DOA HM13 HMCES HMGA1 HMGA2 HMGN1 HMGN4 HMGXB4 HNRNPA0 HNRNPA3 HNRNPC HNRNPDL HNRNPH2 HNRNPL HP1BP3 HPRT1 HPS1 HPS4 HS6ST2 HSD17B4 HSDL1 HSDL2 HSF2 HSP90AA1 HSPA8 HSPA9 HSPB1 HSPD1 HSPH1 HTATIP2 HUWE1 HYKK HYOU1 IARS2 IBA57 IBTK ICMT IDH3G IDI1 IER3IP1 IFT80 IGF2BP1 IGSF8 IKZF3 IL13RA1 ILF3 ILK IMMT INPPL1 INSIG2 INTS1 INTS10 INTS15 INTS9 IPO4 IPO5 IPO7 IPO9 IQCB1 IQGAP1 IREB2 ISYNA1 ITFG1 ITPK1 KATNIP KCNK15 KCNMB4 KCNN1 KCTD1 KCTD15 KCTD2 KCTD3 KDELR2 KDM3B KDSR KEAP1 KHDRBS1 KHDRBS3 KIF18A KIF26A KIF2C KIF3B KLC1 KLHL12 KLHL22 KLHL41 KMT2B KPNA1 KPNA2 KPNA4 KTN1 KXD1 L1CAM L2HGDH LAMC1 LAP3 LAPTM4A LAPTM4B LARP1 LARP1B LARS1 LARS2 LAS1L LBR LCMT1 LEMD2 LEPROT LGSN LIG3 LIN28B LIN9 LINS1 LITAF LLPH LMF1 LMNB1 LOC728392 LPCAT1 LRBA LRIG3 LRP10 LRP3 LRP5 LRPAP1 LRPPRC LRRC28 LRRC57 LRRC8C LSM14A LTA4H LUC7L2 LYST LZTR1 LZTS3 M6PR MACROD1 MADD MAGED1 MAN1B1 MAP1S MAP2K5 MAP3K20 MAP7 MAPK1 MAPK1IP1L MAPKAP1 MARS2 MARVELD1 MARVELD3 MAT2B MBD6 MBTD1 MCFD2 MCL1 MCM3 MCM3AP MCM5 MCM7 MCMBP MCOLN3 MCTS1 MDK ME1 MEAF6 MECP2 MECR MED1 MED18 MED23 MEIOC MEN1 MESD METRN METTL17 METTL25B MEX3C MFF MFN1 MFSD11 MGAT1 MGAT4B MGAT5 MIEF1 MIGA1 MIPEP MKKS MKNK1 MKS1 MLEC MLLT1 MLLT10 MMADHC MMS19 MORF4L2 MORN1 MOXD1 MPRIP MRE11 MRPL18 MRPL28 MRPL4 MRPL42 MRPL46 MRPL47 MRPL52 MRPL54 MRPS10 MRPS16 MRPS21 MRPS25 MRPS33 MRPS35 MRPS6 MSI1 MSL2 MSN MT-ND1 MTFMT MTFR1 MTOR MTX3 MXD4 MYC MYCBP MYL12A MYO1B MYO1C MYO1D MYOF MYPOP MZF1 MZT2A N4BP2L2 NAA10 NAA15 NAA35 NACA NACC1 NAE1 NAGA NAP1L4 NASP NAT10 NAT9 NBR1 NCAPD2 NCAPH2 NCLN NCOA4 NDUFA1 NDUFAF2 NDUFAF4 NDUFAF8 NDUFB2 NDUFB3 NDUFS6 NEK2 NEK6 NEK9 NEUROD2 NFATC2IP NFE2L1 NFE2L2 NFKBIB NHERF2 NHP2 NIBAN2 NID1 NIP7 NIPSNAP1 NIPSNAP3A NISCH NKTR NLGN2 NME6 NME7 NMT1 NNT NOL9 NOLC1 NOMO1 NOTCH2 NPLOC4 NPM1 NPRL2 NRBP2 NRDC NSD2 NSD3 NSL1 NSMF NSUN2 NTHL1 NTPCR NUAK1 NUCB1 NUCKS1 NUCLEOLIN NUDC NUDT1 NUDT8 NUF2 NUFIP2 NUMA1 NUP133 NUP160 NUP210 NUP50 NUP88 NUS1 NYNRIN OAF OBSL1 OCIAD1 OCLN OCRL OGFOD2 OGFOD3 OGT OLA1 OSMR OXA1L OXSR1 P2RY1 PABPC1 PABPC4 PAG1 PALD1 PAPSS2 PAQR4 PARG PARM1 PARN PARP4 PARP8 PARPBP PATL1 PAXIP1 PC PCBD2 PCBP2 PCCB PCDH10 PCID2 PCNX1 PCNX3 PCSK9 PCYOX1 PDCD6IP PDE3A PDHB PDIA3 PDLIM5 PDS5A PDXDC1 PDXP PEX1 PEX19 PFDN5 PFDN6 PFKFB3 PFKL PFKP PGAP1 PGD PGGHG PGRMC1 PGRMC2 PHACTR2 PHF1 PHF13 PHF6 PHGDH PHKA1 PHYKPL PI4K2A PI4KA PIEZO1 PIF1 PIGF PIGM PIGT PIGU PIK3C3 PIM2 PINK1 PITX1 PJA2 PKN1 PKN2 PLAT PLCD3 PLD3 PLEC PLEKHA3 PLEKHH1 PLEKHO1 PLPP2 PMPCA PMPCB PNMA2 PNN PNPLA4 POGK POLD2 POLG POLG2 POLK POLR1D POLR1E POLR2E POLR3A POLR3K PPA2 PPIAL4A PPIL6 PPM1J PPP1R35 PPP1R3E PPP2CA PPP2R1A PPP2R5C PPP3R1 PPP4R1 PPP4R3B PPP6R1 PRADC1 PRDX3 PRDX4 PRDX6 PRKACA PRKAR1A PRKCSH PRKDC PRMT7 PRORP PROS1 PROSER1 PRPS1 PRPSAP1 PRPSAP2 PRR11 PRR13 PRR14 PRRC2C PRXL2A PSAP PSMA1 PSMA2 PSMB2 PSMB5 PSMD1 PSMD3 PSME2 PSME3 PSPH PTCH2 PTDSS2 PTGES2 PTGES3 PTGFRN PTPA PTPN11 PTPRF PTRHD1 PTTG1IP PXDN PYGB QKI QPCTL QRICH1 R3HDM1 R3HDM4 RAB11FIP3 RAB12 RAB15 RAB1A RAB27A RAB2A RAB39B RAB40B RABEP1 RABGAP1 RAC1 RACK1 RAD21 RAD54B RAP1A RAP2A RAP2C RARS1 RASSF8 RAVER1 RBBP4 RBBP7 RBCK1 RBIS RBM12 RBM14 RBP7 RBPJ RECK RECQL RECQL4 REEP6 RETSAT RFC1 RFK RFXAP RHBDD2 RHNO1 RHOG RIC8A RIF1 RILP RIMKLA RIMS4 RING1 RINT1 RIT1 RITA1 RNASET2 RNF10 RNF114 RNF123 RNF166 RNF167 RNF187 RNF213 RNF4 RNF40 RPA2 RPAP2 RPF2 RPL10 RPL13 RPL13A RPL15 RPL17 RPL18 RPL18A RPL19 RPL22 RPL27A RPL28 RPL29 RPL32 RPL35A RPL36A-HNRNPH2 RPL37A RPL39 RPL4 RPL8 RPP25L RPRD1A RPS15A RPS2 RPS21 RPS24 RPS25 RPS26 RPS27 RPS3 RPS6KB1 RPS7 RPTOR RRM1 RRM2B RRP7A RSAD1 RSL24D1 RTCA RTN2 RTN3 RTTN RUMY1 RUMY4 RWDD1 RWDD2B S100A10 S100A16 SAAL1 SAE1 SAMHD1 SBF1 SCAF1 SCAMP4 SCAP SCD SCFD2 SCP2 SCPEP1 SCRN1 SCYL1 SDC3 SDCBP SDHC SDHD SEC23A SEC61A1 SELENOH SENP2 SERPINB1 SERPINE2 SESN1 SETD5 SETD7 SF1 SF3B1 SF3B5 SFPQ SGSM2 SH2B1 SH3BP2 SH3PXD2A SHMT1 SHMT2 SIDT2 SIL1 SIM2 SIRAL1 SKA3 SKIC2 SKIC3 SKP1 SLC16A1 SLC1A1 SLC25A1 SLC25A10 SLC25A12 SLC25A23 SLC25A24 SLC25A3 SLC25A5 SLC26A2 SLC29A1 SLC2A1 SLC2A11 SLC2A3 SLC2A4RG SLC30A5 SLC30A9 SLC31A1 SLC33A1 SLC33A2 SLC35A1 SLC35B2 SLC35B4 SLC35D1 SLC35E1 SLC37A4 SLC38A1 SLC39A1 SLC39A14 SLC39A6 SLC43A1 SLC4A1AP SLC4A2 SLC5A6 SLC6A8 SLC7A11 SLC7A2 SLC7A3 SLC7A5 SLC7A6 SLX1A SLX1B SMARCAL1 SMARCD3 SMARCE1 SMC4 SMG1 SMG9 SMIM10 SMOC1 SMYD5 SNAP29 SNAPC2 SNAPC4 SNCB SNRNP25 SNRPA1 SNRPD3 SNX17 SNX3 SOD1 SON SORD SPAG5 SPG11 SPG21 SPG7 SPIN3 SPPL3 SPTAN1 SPTSSA SRD5A1 SRP68 SRP72 SRPK1 SRR SRRM2 SRSF1 SSH3 SSR1 ST13 ST7 STAG1 STAG2 STAMBP STARD3 STARD3NL STAT1 STAT3 STAT5B STAT6 STAU1 STEEP1 STIL STIM1 STK25 STK38 STN1 STRAP STS STT3B STX16 STX1B STX5 SUMO2 SUPT6H SUPV3L1 SURF4 SUSD5 SYNGR1 SYPL1 SZT2 TAF15 TAF5L TAF9B TAOK1 TAP2 TAPBP TARDBP TARS1 TBC1D5 TBCCD1 TBCD TBCE TBL2 TCAF1 TCFL5 TCTN1 TDP1 TEAD1 TECR TENT2 TERF1 TERF2 TFAM TFAP2A TFAP4 TFDP1 TFIP11 THEM6 THG1L TIA1 TIAL1 TIMM50 TIMP2 TKFC TLK2 TLN1 TM7SF3 TM9SF4 TMED1 TMED10 TMED5 TMED7 TMEM107 TMEM120A TMEM120B TMEM121 TMEM123 TMEM126B TMEM143 TMEM14B TMEM161B TMEM181 TMEM214 TMEM219 TMEM222 TMEM259 TMEM263 TMEM39A TMEM41B TMEM50A TMEM59L TMEM70 TMUB1 TNFAIP1 TNIP3 TNKS TNKS2 TNPO1 TOB2 TOMM7 TOMM70 TOR1B TOR3A TP53I13 TPCN1 TPM4 TPP1 TPR TPRA1 TRAF7 TRAIP TRAK1 TRAPPC10 TRAPPC13 TRAPPC2L TRAPPC9 TRIM44 TRIM65 TRIP12 TRIP13 TRIP6 TRIT1 TRMT1L TRMT6 TRUB1 TSACC TSEN15 TSEN54 TSR1 TSR2 TTC3 TTC31 TTC4 TTLL12 TTYH3 TUBB3 TUBB4B TUSC3 TWF1 TWSG1 TXNRD2 TYRO3 U2SURP UBA1 UBAP2 UBAP2L UBASH3B UBE2E1 UBE2J2 UBE2S UBE3D UBFD1 UBL7 UBQLN4 UBXN1 UCHL1 UFD1 UHRF1 UNC119B UNC45A UQCRB UQCRFS1 URI1 URM1 UROD USF1 USF2 USO1 USP11 USP14 USP20 USP24 USP33 USP34 USP37 USP39 USP48 USP5 USP7 VAC14 VANGL2 VAPB VARS1 VCL VCP VEGFB VEZT VMA21 VPS16 VPS25 VPS29 VPS51 VRK1 WAC WARS1 WDR18 WDR46 WDR5 WDR54 WDR59 WDR74 WDR91 WDSUB1 WDTC1 WHAMM WIPF2 WLS WSB1 WSB2 WWC2 XPNPEP3 XPO1 XPOT XPR1 XRCC1 XRCC3 YBX1 YBX3 YIPF6 YTHDF3 YWHAQ YWHAZ ZC3H7A ZCCHC12 ZCCHC17 ZDHHC16 ZDHHC18 ZFP91 ZFTA ZFTRAF1 ZMYM5 ZNF182 ZNF2 ZNF207 ZNF22 ZNF24 ZNF317 ZNF318 ZNF444 ZNF445 ZNF512B ZNF518B ZNF580 ZNF655 ZNF664 ZNF74 ZNF75A ZNF75D ZNHIT3 ZRANB1 ZSWIM6 ZW10 ZYG11B ZZEF1

Column: pnas.1817334116.sd03.xlsx-2_All_A_sites_with_mut_hg19-Gene
Genes (268): ACLY ACO2 ACP1 ACTB ACTG1 ADAM15 AFG3L2 AHNAK AHSA1 ALDOA ANP32B ANXA1 ANXA2 AP2M1 ARF1 ASS1 ATF4 ATP5F1B B2M B4GALT1 BMP2 BSG BTF3 C19orf53 CALM3 CALR CAPG CAPZA1 CARS2 CCT3 CCT4 CCT5 CCT6A CCT7 CD55 CDC123 CEP55 CHCHD2 CIAO2A CKS2 COX6C COX7B COX7C CPA4 CPS1 CSRP1 CTSZ CYBA CYC1 DAD1 DBI DDX39A DDX5 DHCR24 DNAJC15 DNM1L DSP EEF1A1 EEF2 EHD2 EIF2S3 EIF3A EIF4G1 EIF4G2 EIF5 EIF5A ENO1 FANCA FLNA FUS GALNT2 GAPDH GFM2 GNAS GPI H2AC19 H4C3 HDGF HLA-A HLA-B HLA-C HNRNPA1 HNRNPA1L2 HNRNPA2B1 HNRNPF HNRNPH1 HNRNPM HPD HSP90AA1 HSP90AB1 HSP90B1 HSPA8 HSPA9 ID1 ID3 IRAK1 KPNA2 KRT7 KRT8 LAMA1 LAMA5 LDHA LDHB LGALS3BP LMAN1 LRPAP1 MAN1B1 METRNL MKI67 MSLN MT-ATP6 MT-ATP8 MT-CO1 MT-CO2 MT-CO3 MT-CYB MT-ND1 MT-ND4 MT-ND5 MUC16 MYBL2 MYL6 MYOF MYPN NAP1L1 NASP NBPF10 NDUFB1 NDUFB11 NDUFB9 NDUFS6 NONO NPM1 NQO2 NSUN2 OAZ1 OBSCN P4HB PABPC1 PABPC3 PCSK9 PDCD4 PDHA1 PDIA6 PGAM5 PICALM PIEZO1 PKM PLEC PLIN3 PPA1 PPIA PPIB PPIL2 PRDX1 PRDX4 PRSS56 PSMB3 PSMB4 PTMA PTP4A1 PYCR1 RACK1 RAN RBBP7 RBX1 RHOT2 RNF213 RPL11 RPL12 RPL13 RPL13A RPL15 RPL18 RPL19 RPL23 RPL24 RPL26 RPL27 RPL27A RPL3 RPL30 RPL31 RPL35 RPL35A RPL36 RPL37 RPL37A RPL38 RPL39 RPL4 RPL6 RPL7 RPL8 RPLP0 RPLP1 RPS11 RPS12 RPS14 RPS17 RPS18 RPS19 RPS20 RPS21 RPS23 RPS24 RPS25 RPS27 RPS29 RPS3 RPS5 RPS6 RPS7 RPS8 RPS9 RPSA RSL1D1 S100A4 S100A6 S100P SCD SDHA SERBP1 SF3B1 SF3B4 SH3PXD2A SIGMAR1 SLC3A2 SLC43A3 SLC7A5 SLIRP SPTAN1 SRRM2 SRSF2 SSR2 STAT6 SUCLG1 TAF1D TFRC TKT TM4SF1 TMED3 TMEM14C TMSB10 TMSB4X TNFRSF1A TOB1 TOMM7 TOPBP1 TPI1 TPM4 TPT1 TRIP13 TSPO TUBA1A TUBA1B TUBA1C TUBB UBAC1 UBAC2 UBC UBE2I UBE2T UQCR10 UQCRB UQCRH USP22 YBX1
